Paper: PMC6054847
Source: Rummagene, which extracts columns of genes from supplementary tables. Genes are given as human symbols even where the study used another organism, and not in the table's order.

Column: 12944_2018_804_MOESM1_ESM.xls-Sheet0-Unnamed_5
Caption: Out of these, expression of 220 genes were related to present study, and only **1**  Table S1. Effect of d-tocotrienol on down-regulation of gene expression of "Molecules" (1-75) of IPA analyses in hepatitis C patients. (XLS 68 kb)
Genes (75): FRS2 PSMC3 RBM3 GSTK1 MARK2 RASA2 B2M IGF2R ADORA2A RASA3 CREB1 UBE4A NDUFA11 ATF4 PSMB8 UBE2J1 IL16 GPR65 CYB5R4 PRPF18 SFPQ GNAQ CXCR2 NFKB1 PSMB4 KIF5B HSP90AB1 EIF3F UBE2K SCAND1 GNB4 PECAM1 USP15 TFE3 RBM18 RAP2C UBP1 APOBEC3A ILF2 OSBPL11 TNFRSF1B SIGIRR PSMA5 PTPN4 NFIL3 TRAF7 PIAS1 ARHGAP45 ATG3 PIK3IP1 PPP1R3E LEF1 RPL10 NDUFB9 PIBF1 PDE3B SLAIN1 ATP1A1 RAB6A RPS26 COX14 GNA13 ARL15 PHC3 IGSF6 POLR2J NDUFB1 UBA52 CYP2R1 ATG5 GPS2 GYS1 SERP1 VEGFA USP25

Column: 12944_2018_Article_804.nxml--Unnamed_1
Caption: correspond to present study were up-regulated (Table 7), and 64 gene regulators down-regulated (Table **8**)  Effect of δ-tocotrienol on down-regulation of fold change expression in “upstream regulators” section (64) of IPA analysis in hepatitis C patientsinterferon beta-1aIL2IL15FASTNFIL21GATA1IRF1EGFTGFB1IL6IL5Interferon alphaSTAT4IL7IL13STAT1IL1BSTAT2PARP9FOXC1IL2RGIL12 (complex)TGFACD14TNFSF10mir-223IL27beta-estradiolIL10ADORA2AIFNL1IL18NOX1SOX4prostaglandin J2E2F1CREB1IGF1IL12 (family)IRF5FOXO4PGFBTG2mir-15STAT5ANFE2L2MIFFGF10miR-26a-5p (and other miRNAs w/seed UCAAGUA)NOX4NFKBIBIFNA1/IFNA13FLT3LGIL17FIL32CCL5IL17AMIR124miR-218-5p (and other miRNAs w/seed UGUGCUU)CXCR4CD38IL24TCF3
Genes (59): TLR8 PSMC3 HSP90AB1 IL16 PECAM1 PSMB8 ILF2 IL2RG APOBEC3A GYS1 RAP2C PTGS2 PDE3B CXCR2 ATF4 GPR65 PRPF18 IGF2R GPS2 ATP1A1 CYB5R4 IFNGR2 TNFAIP8 IRF2 RPS26 CREB1 UBA52 PSMB4 NFIL3 PIBF1 IGSF6 ATG3 PSMA5 CYP2R1 UBP1 NDUFB1 OSBPL11 IL1R2 TUSC2 FRS2 ID2 UBE4A SFPQ SCP2 HSPA14 IL27RA UBE2J1 USP25 COX14 USP15 VEGFA TNFRSF1B GTPBP8 USP19 SERP1 NDUFB9 TRAF7 NDUFA11 PIAS1

Column: 12944_2018_Article_804.nxml--Upstream_Regulator
Genes (52): TNF IL27 FLT3LG FOXC1 STAT5A NFKBIB CXCR4 IL21 IFNL1 TGFA IL10 CD14 FAS STAT1 BTG2 ADORA2A E2F1 IL15 IL6 IL24 NOX4 IL2RG IL18 FGF10 TNFSF10 IRF1 SOX4 PGF PARP9 IL17A IL7 CCL5 CREB1 TCF3 IL32 STAT2 TGFB1 IL2 IL1B IGF1 CD38 NOX1 GATA1 MIF IL5 IL13 IRF5 FOXO4 STAT4 EGF IL17F NFE2L2

Column: 12944_2018_804_MOESM2_ESM.xls-Sheet0-Unnamed_5
Caption: categories of biological biomarkers, which are presented in the heat-map of this section (Fig. **2**)  Table S2. Effect of d-tocotrienol on down-regulation of gene expression of "Molecules" (76-150) of IPA analyses in hepatitis C patients. (XLS 68 kb)
Genes (73): ATP6V0E1 USP19 TNFAIP8 IL27RA PSMG3 CLEC7A CYBB IFITM1 ARHGEF6 EIF4A1 ADAT1 NDUFB8 MBD5 IRF2BP2 HSPA4 ATAD1 CYRIA IFNGR1 TFCP2 RGS19 SARS2 OSTM1 RINT1 NFATC2IP TMEM200B ID2 NR4A2 SCP2 RGS2 NDUFB4 CDYL FBXL5 IL10RA SGSM3 MS4A6A HIGD2A MPEG1 GSTP1 TPT1 NRBF2 PPP6R3 RARS2 RBM10 GPR183 TLR8 IFITM2 NAMPT BTG2 NECAP1 CDC42EP3 IFNGR2 RHOT1 GTPBP8 GRSF1 UBE2L3 APRT ABCD1 EEF2 RPS18 BCL10 DPYD CASP4 COX7B RPL29 TBC1D9 COQ10B TRAF6 GSK3B NCOR2 PIK3AP1 HSPA14 IRF4 CAMLG

Column: 12944_2018_804_MOESM3_ESM.xls-Sheet0-Unnamed_5
Caption: The IPA of “molecules section” indicates fold changes in gene expression of 95**3**  Table S3. Effect of d-tocotrienol on down-regulation of gene expression of "Molecules" (151-220) of IPA analyses in hepatitis C patients. (XLS 67 kb)
Genes (53): PPP1R35 CXCR4 COX6C ARL8B IGBP1 CXCL1 IRF2 DRAM2 AGTPBP1 MAF1 PCNA NDUFA12 IL18RAP GSK3A TMEM126A SF3B5 PDK3 MAP3K4 ATP6AP1 DRG1 COX5B MTMR3 MCCC1 KLRB1 POLR2H FRG1 TRIT1 TMEM154 COX8A FBP1 IL2RG ATP6V1A SLAMF6 BCL2A1 RNPC3 MRPL54 NDUFB3 PTGS2 ATR UXT LMBRD1 CRTAM VPS26A CD27 TUSC2 IL1R2 RAB33B NDUFAF7 UBA3 DRAM1 RIT1 SSR3 ATP5PF
